Source: Rummagene, which extracts columns of genes from supplementary tables. Genes are given as human symbols even where the study used another organism, and not in the table's order.

Genes (2234): A1CF, A2M, AADACL3, AASS, ABAT, ABCA12, ABCA3, ABCA4, ABCA9, ABCB4, ABCB5, ABCC12, ABCC5, ABCG1, ABCG4, ABLIM3, ABR, ACADS, ACAN, ACAP3, ACIN1, ACKR3, ACKR4, ACLY, ACOD1, ACOT7, ACOX2, ACOX3, ACSM2A, ACSM3, ACTA2, ACTN1, ACTN2, ACTN4, ACVR1C, ACVR2A, ACVR2B, ADA2, ADAM15, ADAM19, ADAM2, ADAM23, ADAMTS1, ADAMTS10, ADAMTS14, ADAMTS16, ADAMTS2, ADAMTS7, ADAMTSL1, ADAMTSL3, ADARB2, ADCY1, ADCY2, ADCY7, ADCY9, ADGB, ADGRE2, ADGRG3, ADGRL1, ADGRL3, ADGRV1, ADH7, ADIPOQ, ADNP, ADNP2, ADORA2A, ADRA1A, ADRA2A, ADRB2, ADSS2, ADTRP, AFF4, AFG1L, AFMID, AGA, AGO4, AGXT, AHCYL1, AHNAK2, AHR, AIP, AJM1, AK5, AKAP12, AKAP13, AKAP7, AKAP9, AKR1B1, AKT1, ALDH3A2, ALG8, ALPI, ALPK2, ALPK3, AMBRA1, AMDHD1, AMPD2, AMPD3, AMY2A, ANGPT1, ANGPT4, ANGPTL3, ANKHD1, ANKHD1-EIF4EBP3, ANKK1, ANKLE1, ANKMY1, ANKRD1, ANKRD12, ANKRD18B, ANKRD2, ANKRD26, ANKRD27, ANKRD30A, ANKRD30B, ANKRD31, ANKRD42, ANKRD50, ANKRD52, ANKS1B, ANKZF1, ANO6, ANTKMT, ANTXR2, ANXA7, AP1S3, AP3B2, AP4E1, APBA3, APBB1, APBB1IP, APBB2, APC, APC2, APCDD1L, API5, APOB, APOBEC3B, APOBR, APOE, APOL6, APPL1, AQP1, ARAF, ARAP1, ARAP2, ARF6, ARFGAP1, ARFGEF3, ARHGAP11A, ARHGAP24, ARHGAP30, ARHGAP33, ARHGAP35, ARHGDIA, ARHGEF10, ARHGEF15, ARHGEF16, ARHGEF18, ARHGEF26, ARHGEF28, ARHGEF33, ARID1A, ARID3A, ARL17A, ARL17B, ARL6, ARMC8, ARMH2, ARMH3, ARRDC4, ARSJ, ART5, ARV1, ASAH2, ASAP1, ASB10, ASCC3, ASCL2, ASGR2, ASH1L, ASIC5, ASPG, ASS1, ASTE1, ASTL, ATAD5, ATF6B, ATG13, ATMIN, ATN1, ATP10A, ATP11A, ATP13A4, ATP13A5, ATP1A4, ATP2A3, ATP2B1, ATP2B3, ATP5F1D, ATP5PB, ATP6V1C2, ATP7B, ATP8B3, ATP8B4, ATR, ATXN1, ATXN7, AUTS2, AVPR1A, AXDND1, AZGP1, B2M, B3GALT2, B3GALT5, B3GAT1, B3GLCT, B3GNT2, B4GALNT4, B4GALT2, BACH2, BAG3, BAHCC1, BARHL2, BAX, BBS1, BCAT2, BCDIN3D, BCL2L13, BCL6, BCL7C, BCL9L, BCOR, BCORL1, BCR, BDP1, BEGAIN, BEND5, BFSP2, BHLHE22, BHLHE40, BIN1, BLK, BLM, BLTP1, BLTP3A, BLTP3B, BMP8B, BMPR2, BNC2, BPIFB3, BPIFB4, BPTF, BRAF, BRCA2, BRD1, BRD8, BRINP2, BRSK2, BRWD1, BSDC1, BSN, BTBD17, BTK, BTN1A1, C12orf56, C16orf78, C16orf96, C1QL3, C1QTNF4, C1QTNF9B, C1orf87, C2orf81, C3, C6, C6orf89, C7orf25, C9, CABIN1, CABP4, CACNA1A, CACNA1B, CACNA1C, CACNA1D, CACNA2D2, CACNG4, CACNG7, CAD, CADPS2, CAGE1, CALML3, CALML4, CALR3, CAMK1G, CAMK2G, CAMKV, CAMSAP3, CAMTA2, CAND2, CAPN10, CAPN13, CAPN15, CAPN3, CAPN5, CAPN8, CARF, CASP8AP2, CAT, CATSPERB, CATSPERE, CAVIN2, CBFA2T3, CBLN1, CBX4, CBX8, CCDC110, CCDC144A, CCDC150, CCDC178, CCDC18, CCDC28A, CCDC3, CCDC33, CCDC80, CCDC87, CCDC88C, CCDC92, CCNF, CCNJ, CCPG1, CCR5, CCSER2, CCT3, CD101, CD207, CD44, CD79A, CDC14A, CDC23, CDC7, CDH23, CDH24, CDH7, CDHR3, CDHR4, CDK15, CDK3, CDK5R2, CDK5RAP2, CDK5RAP3, CDKN2B, CEACAM18, CEACAM20, CEACAM5, CECR2, CELA1, CELF4, CELSR1, CEMIP, CENPC, CENPE, CENPF, CENPQ, CENPS-CORT, CEP120, CEP192, CEP290, CEP295NL, CEP83, CEP85, CEPT1, CERS3, CFAP100, CFAP43, CFAP46, CFAP65, CFHR4, CGNL1, CH25H, CHAT, CHD7, CHD8, CHEK2, CHMP7, CHRM3, CHRNA4, CHRNA5, CHRNA6, CHRNA9, CHST15, CHST7, CHTF18, CIAO1, CIB1, CIBAR2, CIC, CIDEA, CIITA, CIRSR, CKAP2, CLCA1, CLDN10, CLDN12, CLDN8, CLIC3, CLK2, CLOCK, CLPB, CLU, CLUH, CMC2, CMPK2, CNBD1, CNN1, CNOT1, CNOT12, CNPPD1, CNTN3, CNTN6, COBLL1, COL11A1, COL13A1, COL14A1, COL18A1, COL22A1, COL4A1, COL4A4, COL6A1, COL6A3, COL6A5, COL7A1, COLGALT2, COMMD1, COMMD10, COQ8B, CORIN, CORO1B, CORO7-PAM16, COX10, CPA1, CPA3, CPA6, CPB1, CPEB1, CPLANE2, CPN1, CPNE9, CPS1, CPVL, CR1, CR1L, CRAMP1, CRB1, CRB2, CRBN, CRELD1, CRELD2, CRIP1, CRIP2, CRMP1, CROCC, CRPPA, CRY2, CRYBG3, CRYGA, CRYM, CSF2RB, CSH1, CSMD1, CSMD2, CSMD3, CSNK1G3, CSNK2A1, CSPP1, CSTF2T, CTBS, CTC1, CTNNA1, CTNNA2, CTNND2, CTRB2, CTSA, CTSD, CTSF, CUL2, CUX1, CUX2, CX3CL1, CXCL6, CXCR4, CXCR6, CYB5R2, CYB5R4, CYFIP1, CYLC1, CYP11B2, CYP1A2, CYP26B1, CYP2U1, CYP2W1, CYSLTR1, CYTL1, DAB2IP, DACT2, DAGLB, DAPK1, DAPK3, DBN1, DBNDD2, DCAF1, DCAF12L2, DCAF13, DCAF4L2, DCAF6, DCHS1, DCHS2, DCP1B, DCUN1D4, DDAH2, DDHD1, DDHD2, DDIAS, DDX11, DDX27, DDX52, DDX60, DDX60L, DEFB136, DEGS2, DENND2C, DENND6B, DFFA, DGCR6L, DGCR8, DGKG, DGKQ, DGKZ, DHCR7, DHX35, DHX38, DHX58, DIAPH1, DIAPH3, DIRAS1, DISP1, DLAT, DLGAP1, DLGAP3, DLX4, DMKN, DMPK, DMRTA1, DMRTB1, DMWD, DMXL1, DNAAF1, DNAH11, DNAH12, DNAH17, DNAH3, DNAH6, DNAH7, DNAJC6, DNAJC7, DNASE2B, DNTT, DOCK1, DOCK10, DOCK4, DOCK5, DOCK6, DOCK7, DOHH, DOK3, DOK4, DOK6, DPAGT1, DPEP3, DPH6, DPP6, DPYD, DPYSL4, DRC1, DSEL, DSPP, DST, DTX4, DUSP10, DUSP2, DUSP23, DVL1, DYNC1H1, DYNC1I2, DYNC2H1, DYSF, E4F1, EBF2, EBPL, ECE2, ECH1, ECHDC3, EDC4, EDN1, EDNRB, EFCAB7, EFNB1, EGFR, EGR2, EHBP1, EHD3, EHMT1, EHMT2, EIF2AK4, EIF3A, EIF4G1, EIF4G2, EIF4G3, EIPR1, ELFN1, ELP1, ELP2, EMC1, EMC10, EML3, EMX2, EN2, ENPEP, ENPP2, ENTPD1, ENTPD4, ENTREP3, EOMES, EP400, EPB41L2, EPC1, EPHA4, EPHA5, EPHA8, EPHB2, EPHB3, EPN1, EPPK1, EPS8L2, ERBB2, ERBIN, ERC1, ERCC2, ERG, ERICH1, ERRFI1, ERVV-1, ESRRG, ESYT3, ETAA1, ETNK1, ETV6, EVA1A, EVC2, EVPL, EVX1, EXO1, EXOC3L1, EXOC5, EXOC6, EYA4, EYS, F2RL3, FAHD2B, FAM107A, FAM110C, FAM111A, FAM111B, FAM120A, FAM161B, FAM177B, FAM20C, FAM219A, FAM47B, FAM8A1, FANCC, FANCD2OS, FAP, FARP2, FAT1, FAT2, FAT3, FAT4, FAXC, FBF1, FBN1, FBN2, FBN3, FBXL17, FBXL2, FBXO24, FBXO31, FBXO44, FBXW10B, FBXW9, FCGBP, FCHSD1, FFAR3, FFAR4, FGD2, FGD4, FGD5, FGF13, FGFBP1, FGFR3, FHDC1, FHOD1, FHOD3, FJX1, FKBP7, FKBP8, FKBP9, FLCN, FLG, FLG2, FLT3, FLYWCH2, FMN1, FMN2, FMO2, FN1, FOLR3, FOXE1, FOXF1, FOXG1, FOXI1, FOXI3, FOXP4, FOXS1, FREM1, FREM3, FRMD4A, FRMD4B, FRMPD2, FRS3, FRY, FSAF1, FSIP1, FSIP2, FSTL4, FTL, FUT3, FYB2, FYRD1, FZR1, GABBR1, GABRA1, GABRA2, GABRB3, GAN, GARIN2, GARIN5B, GAS7, GATB, GBE1, GCDH, GCH1, GCN1, GCNT3, GDAP1, GEMIN4, GFOD2, GFRA2, GGA1, GGT7, GIGYF1, GIMAP4, GJA9, GJC3, GLB1, GLB1L, GLCCI1, GLI2, GLIS1, GLIS3, GLP2R, GLTP, GLTPD2, GMDS, GNAL, GNAO1, GNAS, GNE, GOLT1B, GOT1L1, GP1BA, GPALPP1, GPAT4, GPATCH3, GPC6, GPD2, GPLD1, GPR143, GPR149, GPR162, GPR19, GPRC6A, GPRIN1, GRB7, GREB1, GRID2IP, GRIK5, GRIN2A, GRIN2C, GRIN3B, GRINA, GRM4, GRM8, GRWD1, GSC2, GSN, GSTO2, GTPBP4, GTSF1, GUCY2F, GUF1, H2AC16, H4C6, H4C7, H6PD, HACD4, HACE1, HAPLN4, HAS1, HAUS8, HBS1L, HCFC1R1, HCN1, HCN4, HDAC1, HDGFL2, HDLBP, HECTD2, HEG1, HELLS, HELZ2, HERC2, HERC6, HEY2, HGD, HHIPL2, HIBCH, HIC1, HIC2, HID1, HIPK2, HIVEP1, HJURP, HLA-A, HMCN1, HMCN2, HMX2, HOMER3, HOMEZ, HOOK3, HOXC13, HOXC6, HOXD13, HRAS, HS6ST2, HSD17B1, HSD17B13, HSF5, HSPA14, HSPA1L, HSPB2, HSPG2, HTATIP2, HTR1A, HTR1F, HTR2A, HTR4, HTRA3, HTT, HYAL1, HYCC1, HYDIN, IARS2, ICAM5, ICE1, IDH2, IDNK, IFNGR1, IFT140, IFT54, IGDCC4, IGF2BP1, IGF2R, IGHMBP2, IGLON5, IGSF10, IGSF21, IGSF22, IGSF3, IGSF8, IGSF9B, IL10RA, IL16, IL17F, IL1R1, IL33R, IL40, IL4I1, IMPG2, INA, INAFM1, ING4, INHBA, INKA2, INO80E, INPP4B, INPP5B, INPP5F, INPP5K, INSL5, INSR, INTS15, IPO8, IQGAP1, IQSEC1, IQSEC2, IQSEC3, IRS1, IRX2, IRX3, ISLR2, ISM1, ITGA1, ITGA11, ITGA7, ITGA8, ITGAD, ITIH6, ITPR1, ITPR2, ITPRIPL1, IWS1, JADE1, JADE2, JAG2, JAKMIP1, JCAD, JMJD7-PLA2G4B, JPH3, JRK, KANK1, KAT2A, KAT7, KBTBD4, KCNA1, KCNA4, KCNA5, KCNA6, KCNAB1, KCNC3, KCND2, KCNE5, KCNG1, KCNG4, KCNH4, KCNH6, KCNJ8, KCNK15, KCNK17, KCNK4, KCNK6, KCNMA1, KCNQ3, KCNS1, KCNS3, KCNT2, KCNV1, KCTD12, KCTD16, KDM4E, KDM5B, KDM5C, KHDC4, KIAA0232, KIAA0825, KIAA1671, KIF13B, KIF1A, KIF1B, KIF1C, KIF21B, KIF22, KIF25, KIF26B, KIF27, KIF5B, KIFBP, KIFC3, KIN, KIR2DL3, KIR2DS4, KIR3DL2, KITLG, KLF12, KLHL1, KLHL21, KLHL30, KLHL34, KLHL4, KLHL42, KLHL5, KLHL7, KLHL9, KMT2A, KMT2B, KMT2C, KREMEN2, KRR1, KRT13, KRT23, KRT3, KRT38, KRT80, KRT83, KRT9, KRTAP10-2, KRTAP20-1, LAG3, LAMA3, LAMB3, LAMTOR4, LATS1, LBR, LCP2, LDB3, LDLRAP1, LGR4, LHX9, LILRB2, LILRB3, LIMCH1, LIMK1, LIMK2, LIPE, LIPT2, LLGL1, LMAN1, LMNB2, LMNTD2, LMO7, LMTK1, LMTK2, LMTK3, LOXL2, LOXL3, LPAR6, LPCAT1, LRFN1, LRFN5, LRGUK, LRIG3, LRP1, LRP12, LRP1B, LRP2, LRP6, LRR1, LRRC10, LRRC20, LRRC37A3, LRRC43, LRRC45, LRRC59, LRRD1, LRRIQ3, LSAMP, LTBP1, LTBP2, LTBP4, LTN1, LTV1, LY9, LYST, MAEA, MAFA, MAFF, MAG, MAGEB2, MAGEB6, MAGEC1, MAGED1, MAGEL2, MAGI3, MAK, MALRD1, MALSU1, MAML3, MAN2C1, MAP1B, MAP2K3, MAP2K6, MAP2K7, MAP3K10, MAP3K11, MAP3K12, MAP3K4, MAP9, MAPK8IP1, MAPRE3, MAPT, MARK4, MARVELD3, MAST1, MAST2, MAST4, MATN2, MATN4, MB, MBD6, MBNL2, MBOAT7, MBTPS1, MC4R, MC5R, MCF2L, MCF2L2, MCM10, MCM4, MCM6, MCOLN2, MDGA1, MDH2, MED12L, MED15, MED8, MEGF10, MEGF6, MEGF8, MEIS2, MELTF, MEP1A, MESD, MET, METTL13, METTL21C, METTL22, METTL24, MEX3D, MFNG, MGAT4D, MGAT5, MGME1, MIA3, MICA, MICAL3, MICOS13, MIDEAS, MIEF1, MINDY1, MINPP1, MIS18BP1, MKI67, MKNK2, MLEC, MLLT3, MMAA, MMP1, MMP26, MMP28, MN1, MORN1, MOSPD2, MPDZ, MPG, MPP2, MPPE1, MRGPRX3, MROH1, MROH5, MROH7, MROH9, MRPL38, MRPL46, MRPL54, MRTFA, MS4A15, MSH2, MSH3, MSH6, MSLN, MTA2, MTAP, MTF1, MTHFD1L, MTNR1B, MTUS2, MUC19, MUC2, MUC21, MUC3A, MUC5AC, MUC5B, MUC6, MUC7, MXRA8, MYADML2, MYBPC2, MYBPC3, MYC, MYCT1, MYG1, MYH1, MYH10, MYH11, MYH15, MYH7, MYH7B, MYL1, MYO10, MYO1A, MYO1D, MYO1E, MYO1H, MYO3A, MYO7A, MYO7B, MYO9A, MYO9B, MYOCD, MYOM3, MYOT, MYOZ1, MYRF, MYSM1, NAALADL2, NAB1, NACAD, NALCN, NARS2, NAV1, NAV2, NBAS, NBEA, NBEAL1, NBEAL2, NCAM2, NCAN, NCKAP5L, NCLN, NDFIP1, NDOR1, NDRG4, NDST2, NDUFA6, NDUFC2, NDUFC2-KCTD14, NEB, NECTIN3, NEGR1, NEIL2, NEK6, NEK8, NELFCD, NELL2, NES, NEU3, NEURL4, NEUROD2, NEUROD6, NFATC2, NFATC3, NFE2L3, NGRN, NHSL1, NIBAN1, NIM1K, NIPA2, NIPBL, NKAPL, NKG7, NKX1-1, NKX2-1, NKX2-4, NKX2-5, NLRP12, NLRP3, NLRP9, NMI, NMT2, NOBOX, NOL4L, NOL7, NOP58, NOS1, NOS1AP, NOS2, NOSIP, NOTCH1, NOTO, NOVA1, NPAT, NPC1, NPC1L1, NPHP1, NPNT, NPR1, NPR2, NPRL3, NR1H2, NR1I3, NR3C2, NRG3, NRSN2, NRXN2, NSD1, NTF3, NTMT2, NTNG2, NUAK2, NUCB1, NUDT19, NUP153, NUP155, NUP42, NYAP2, OBSCN, OBSL1, OCSTAMP, ODAPH, OPRM1, OR10S1, OR10W1, OR13C9, OR13J1, OR14C36, OR2AG2, OR2B11, OR2D2, OR2H2, OR2L2, OR2V2, OR4C16, OR4D10, OR51B5, OR51I2, OR52I1, OR52J3, OR52N5, OR5A2, OR5AR1, OR5D18, OR5I1, OR5K1, OR6B2, OR6Y1, OR7C2, OR7E24, OR8J3, OSBPL3, OSBPL6, OSGEP, OSTM1, OTOP1, OTOP2, OTUD7A, OVCH1, OXER1, OXTR, PALB2, PALM2AKAP2, PAM, PAMR1, PANK4, PAPSS1, PAPSS2, PAQR4, PARD3, PARD3B, PARD6G, PARP14, PARPBP, PASD1, PAX1, PAX6, PBX2, PBX4, PCDH1, PCDH10, PCDH11X, PCDH11Y, PCDH17, PCDH19, PCDH20, PCDH7, PCDHA1, PCDHA10, PCDHA11, PCDHA13, PCDHA5, PCDHA6, PCDHA7, PCDHAC1, PCDHB4, PCDHB5, PCDHB6, PCDHB8, PCDHGA1, PCDHGA10, PCDHGA11, PCDHGA12, PCDHGB3, PCDHGB4, PCK2, PCLO, PCSK9, PDCD6IP, PDCL, PDE4A, PDE4B, PDE4D, PDE7A, PDGFRB, PDIA2, PDK2, PDLIM7, PDP2, PDS5A, PDZD2, PDZD7, PDZK1IP1, PDZRN4, PEAK1, PER2, PFKL, PGAM5, PGBD2, PGBDF, PGGHG, PGK2, PGPEP1, PGR, PHAX, PHC3, PHF12, PHF13, PHF20L1, PHLDA1, PHLDB1, PHLDB2, PHLPP1, PIEZO1, PIEZO2, PIGG, PIGN, PIGQ, PIGR, PIGT, PIGW, PIK3C2A, PIK3C2G, PIK3R2, PIK3R5, PIM3, PIP4K2B, PITX3, PKD1, PKD1L1, PKD2, PKDREJ, PKHD1, PKN1, PKP3, PLA1A, PLA2G4E, PLA2G7, PLAA, PLCD4, PLCL2, PLEC, PLEKHA5, PLEKHA6, PLEKHG2, PLEKHG4B, PLEKHM1, PLEKHM2, PLEKHO2, PLIN4, PLP1, PLPPR2, PLPPR5, PLXNB2, PNPLA6, PNPLA8, PODN, POGLUT1, POLD1, POLE, POLE2, POLN, POLR3E, POMK, POR, POU2AF2, POU2F2, POU2F3, POU4F1, POU4F2, POU5F1B, PPEF2, PPFIA2, PPIP5K1, PPP1R11, PPP1R12B, PPP1R14D, PPP1R16B, PPP1R1C, PPP1R26, PPP1R3A, PPP1R9A, PPP2R5D, PPP4R1, PPP4R3A, PPP4R4, PPP5C, PRAMEF27, PRDM15, PRDM9, PRG4, PRKAB1, PRKCA, PRKCB, PRKCH, PRKCSH, PRKD1, PRKDC, PRKN, PROCA1, PRPF40B, PRR12, PRR14, PRR14L, PRR22, PRR35, PRRC2C, PRSS1, PRSS50, PRTFDC1, PSD, PSEN1, PSG2, PSMA1, PSPC1, PTCH1, PTCHD4, PTCRA, PTDSS2, PTN, PTPN13, PTPRG, PTPRS, PTPRT, PUS1, PVRIG, PXDN, PXYLP1, PYHIN1, QSOX1, R3HCC1L, RAB11FIP4, RAB27A, RAB40AL, RAB40B, RAB40C, RABEPK, RABGAP1, RABGEF1, RAD51AP1, RAD51AP2, RALGAPA1, RALGAPA2, RALGPS2, RAP1B, RAPH1, RASA3, RASEF, RBM12, RBM17, RBM19, RBM27, RBM33, RBM46, RBM6, RCCD1, RCSD1, REEP4, RELA, RELCH, RELN, REPS2, RERE, REV3L, REX1BD, RFWD3, RFX1, RFX6, RGP1, RGS12, RGS22, RGS3, RHBDF1, RHBDF2, RHO, RHOBTB2, RIMBP2, RIMS1, RIMS2, RIOK3, RIPPLY2, RLF, RLN3, RMND5A, RNASET2, RNF111, RNF150, RNF17, RNF212, RNF213, RNF43, RNF44, RNFT2, RNMT, ROBO1, ROBO2, ROBO3, ROCK1, ROM1, RP1L1, RPE65, RPL22, RPL23A, RPL34, RPL9, RPS6KA2, RSPH6A, RSPH9, RTEL1, RTL1, RTN4, RTN4RL1, RTTN, RUNX1, RUNX2, RUNX3, RUSC1, RUVBL2, RXRA, RXRG, RYR1, RYR2, SACK1G, SACS, SALL1, SALL3, SAMD7, SAMSN1, SASH1, SATB2, SAXO6, SCAF1, SCAF11, SCAF4, SCAMP4, SCAND3, SCARA5, SCARF2, SCGB1D1, SCN10A, SCN2A, SCN4B, SCN5A, SCN9A, SCNN1A, SCNN1G, SCRN2, SCUBE1, SCUBE2, SCYL1, SDC1, SDCBP, SDHB, SDK2, SEC14L5, SEC23A, SECISBP2L, SEL1L2, SELE, SEMA3F, SEMA4D, SEMA5A, SEMA6B, SEMG1, SENP1, SEPTIN14, SEPTIN5, SERPINA11, SERPINB10, SETBP1, SETD1A, SETD1B, SETD2, SETD6, SETX, SF1, SFRP1, SFXN1, SGCE, SGO1, SGSM2, SGSM3, SH2B1, SH2B2, SH3BP4, SH3GLB1, SH3PXD2B, SHB, SHC3, SHC4, SHISA2, SIGLEC11, SIGMAR1, SIPA1L3, SIRT4, SIRT6, SIX3, SIX5, SKIC3, SLA2, SLC12A3, SLC12A8, SLC15A4, SLC16A12, SLC16A6, SLC18A3, SLC20A1, SLC22A1, SLC23A2, SLC24A4, SLC25A16, SLC25A32, SLC25A41, SLC25A44, SLC25A47, SLC26A6, SLC27A6, SLC28A2, SLC2A6, SLC2A7, SLC30A4, SLC32A1, SLC35A5, SLC35E1, SLC35F5, SLC35G1, SLC35H1, SLC36A3, SLC38A3, SLC39A3, SLC45A1, SLC47A2, SLC4A10, SLC4A11, SLC4A3, SLC52A3, SLC60A2, SLC61A1, SLC66A2, SLC6A17, SLC6A2, SLC6A4, SLC6A5, SLC71A2, SLC7A1, SLC7A3, SLC7A5, SLC8A1, SLC8A3, SLC9A2, SLC9A6, SLC9A8, SLCO5A1, SLFN11, SLIT1, SLIT2, SLITRK5, SLTM, SLX4, SMARCC2, SMC6, SMG6, SMG8, SMIM2, SMO, SMPDL3A, SMPX, SMUG1, SNAPC2, SNAPC4, SNCG, SNED1, SNTA1, SNX13, SNX29, SOAT2, SOCS4, SORBS2, SORCS2, SORCS3, SOX1, SOX15, SOX30, SOX6, SOX9, SP140, SP2, SPACA9, SPAG6, SPAG9, SPARC, SPAST, SPATA13, SPATA31E1, SPATA31G1, SPATA31H1, SPEG, SPEN, SPG7, SPIRE1, SPMAP2, SPMIP6, SPOCK2, SPOCK3, SPON1, SPON2, SPRY2, SPSB3, SPTA1, SPTAN1, SPTBN1, SPTBN4, SRCAP, SREBF2, SRGAP1, SRM, SRP72, SSBP4, SSC5D, ST8SIA1, ST8SIA6, STAB1, STAG3, STARD10, STARD9, STAT3, STAT5B, STEAP4, STIL, STK10, STK3, STK32B, STK32C, STK38, STUM, STX11, STX2, STXBP1, SUCLG1, SUCLG2, SULF2, SUPT5H, SVOPL, SYCE1, SYCP2, SYF2, SYNE1, SYNE2, SYNJ1, SYNJ2, SYT12, SYT3, SYTL2, TACR1, TADA3, TAF1L, TAF4B, TAF5L, TAF9B, TAOK2, TAS2R31, TAS2R4, TAS2R43, TAS2R50, TASOR, TBC1D22B, TBC1D32, TBC1D5, TBC1D9B, TBCA, TBL1Y, TBX15, TBX21, TBX4, TBXT, TCEA2, TCF7, TCF7L2, TCP11, TCP11X2, TCTN1, TDRD3, TDRD6, TEC, TEDC2, TEF, TEKT4, TENM1, TENM3, TENM4, TEP1, TESPA1, TET2, TEX101, TEX15, TFAM, TFAP2E, TFE3, TGFBR2, TGM7, TH, THBD, THBS1, THBS2, THBS3, THBS4, THRAP3, THRB, THSD4, THSD7A, TIGD6, TIPE3, TJP1, TJP2, TKFC, TLE1, TLR1, TLR2, TLR9, TM9SF1, TM9SF2, TMBIM1, TMC6, TMC8, TMEM132C, TMEM143, TMEM164, TMEM168, TMEM171, TMEM177, TMEM200A, TMEM200C, TMEM214, TMEM236, TMEM255B, TMEM51, TMEM53, TMEM63C, TMEM88, TMEM97, TMIE, TMPRSS6, TMPRSS9, TMTC2, TNFRSF1A, TNFRSF4, TNFRSF9, TNK2, TNKS2, TNNC1, TNRC18, TNRC6B, TNS1, TNS3, TOGARAM2, TONSL, TP53BP1, TPGS1, TPGS2, TPR, TPRX1, TPT1, TRABD, TRAF3IP2, TRAF5, TRAK2, TRAP1, TRAPPC5, TRHDE, TRIM16, TRIM21, TRIM28, TRIM32, TRIM40, TRIM49, TRIM71, TRIOBP, TRIP10, TRIP12, TRMT112, TRMT9B, TRPS1, TRPV3, TSGA10, TSHR, TSHZ1, TSHZ2, TSNAX, TSPYL6, TSSK2, TTBK2, TTC14, TTC16, TTC17, TTC24, TTC3, TTC34, TTF1, TTK, TTLL10, TTN, TUBA3D, TUBGCP5, TUSC2, TUT1, TUT7, TWF1, TWF2, TWIST2, TYK2, TYMS, U2AF2, UBE3A, UBLCP1, UBR1, UBR2, UBXN6, UGGT2, UGT2B11, UNC5C, UNC79, UNC80, UPF1, UQCRFS1, URB1, URB2, USF2, USF3, USH2A, USP16, USP20, USP24, USP31, USP34, USP4, USP40, USP45, USP48, USP6NL, USP8, UTP20, UTRN, VAT1, VAX2, VCAN, VCF1, VCP, VCX3A, VEPH1, VGF, VILL, VN1R4, VNN2, VOPP1, VPS13D, VPS26B, VPS45, VPS52, VPS8, VWA8, VWC2L, VWCE, WASF3, WBP1, WBP2NL, WDFY3, WDR18, WDR19, WDR20, WDR25, WDR55, WDR6, WDR62, WDR64, WDR81, WDR86, WDR87, WDR90, WFIKKN2, WFS1, WHAMM, WHRN, WIZ, WNT1, WNT16, WNT3, WNT6, WNT7B, WRAP53, WSCD1, WWC1, XIRP1, XIRP2, XK, XPNPEP2, XPOT, XRN2, XXYLT1, ZAR1L, ZBTB16, ZBTB2, ZBTB20, ZBTB21, ZBTB40, ZBTB45, ZBTB49, ZBTB7C, ZBTB8B, ZC3H13, ZC3H6, ZCCHC7, ZDBF2, ZDHHC16, ZDHHC5, ZDHHC8, ZEB1, ZEB2, ZFAT, ZFHX3, ZFHX4, ZFTRAF1, ZFYVE16, ZFYVE19, ZFYVE27, ZHX1, ZKSCAN4, ZKSCAN5, ZKSCAN7, ZMIZ1, ZMIZ2, ZMYM4, ZMYND10, ZNF107, ZNF114, ZNF12, ZNF143, ZNF16, ZNF165, ZNF20, ZNF208, ZNF219, ZNF221, ZNF23, ZNF233, ZNF236, ZNF266, ZNF280B, ZNF296, ZNF324B, ZNF331, ZNF335, ZNF34, ZNF345, ZNF385D, ZNF394, ZNF395, ZNF419, ZNF425, ZNF432, ZNF469, ZNF483, ZNF496, ZNF503, ZNF516, ZNF528, ZNF536, ZNF559, ZNF576, ZNF578, ZNF585A, ZNF587, ZNF598, ZNF607, ZNF608, ZNF615, ZNF629, ZNF644, ZNF662, ZNF676, ZNF701, ZNF71, ZNF735, ZNF749, ZNF776, ZNF777, ZNF839, ZNF846, ZNF850, ZNF865, ZNF875, ZNF879, ZNF880, ZNRF1, ZPR1, ZSCAN20, ZSCAN25, ZSCAN29, ZSWIM9
Column: 13073_2019_654_MOESM2_ESM.xlsx-HROC24_tsv-gene_name

Genes (653): A2M, A2ML1, ABCA13, ABCA3, ABCB9, ABCC11, ABCG8, ABLIM1, ACADSB, ACSBG2, ACSL6, ADAM11, ADAM7, ADAMTS12, ADAMTS14, ADAMTS3, ADAMTSL1, ADARB2, ADCY5, ADGRV1, AEBP1, AFG2A, AGBL1, AGER, AGMAT, AHDC1, AHNAK, AK5, ALAS1, ALDH18A1, ALG14, ALPK1, ALPK2, ALS2, ALS2CL, AMY1A, ANK2, ANKMY1, ANKRD18A, ANKRD30B, ANKRD31, ANO2, AP2A1, APC, APLP1, APPL1, AR, ARHGEF38, ASB14, ATAD3A, ATF7IP, ATOH8, ATP10A, ATRX, AVL9, B3GAT1, B4GALNT2, BCL7B, BEAN1, BIN3, BLOC1S3, BLZF1, BPI, BRINP3, BRSK2, BTN2A2, C21orf58, C2orf81, C3, C7orf25, C8orf74, CACNA1E, CADPS, CAMSAP1, CARD14, CARF, CARMIL2, CAST, CAVIN2, CBFA2T3, CCDC13, CCDC148, CCDC157, CCDC17, CCDC180, CCDC191, CCDC30, CCN6, CCND2, CCR9, CD163L1, CDC42BPG, CDC42EP1, CDH4, CDK12, CDK14, CDK20, CDSN, CEACAM16, CEL, CENPE, CEP170, CEP72, CFAP46, CFAP97, CHD7, CHRNA4, CHRNA9, CHRNB2, CHST6, CIART, CILP, CIROZ, CLDN16, CNPY3, CNTN5, COL20A1, COL6A5, COP1, COPE, CPEB2, CPEB4, CPPED1, CPT1A, CPXM2, CRACDL, CRADD, CREM, CROT, CSHL1, CTBS, CTSH, CUL7, CXCL14, CYFIP1, CYP4F2, DAPK2, DBF4B, DCAF8L1, DCP1A, DCTPP1, DDX18, DDX20, DDX4, DDX59, DEFB112, DHTKD1, DHX15, DHX34, DHX37, DLEC1, DLG3, DLK1, DNAAF5, DNAH1, DNAH10, DNAH17, DNAI2, DNMT1, DOCK10, DPM1, DPY30, DSCAM, DSG2, DYRK2, EEF1A2, EFCAB3, EGLN2, EHD2, EIF2AK3, ELMO1, EML3, EML4, ENTPD3, EPB41L1, EPHB4, EPS8L2, EXD2, EYS, FAAP100, FAHD2A, FAM111B, FAM161A, FAM193B, FAM20C, FANCI, FAT1, FAT4, FBN1, FBRS, FBXL14, FCER1A, FCF1, FKBP15, FLG, FLT1, FMN2, FMR1NB, FOXA1, FOXK2, FRAS1, FREM3, FRG2C, FRMPD1, FSTL5, FUT2, GABRR2, GALC, GALNT18, GFI1B, GGACT, GKAP1, GLI2, GLRX, GLUD2, GMIP, GNAS, GOLGA2, GOLM2, GP6, GPR161, GPR85, GPSM3, GRIN3B, GTPBP4, GZMB, HABP2, HCCS, HDAC6, HDC, HDDC3, HECTD4, HELB, HERC6, HEXD, HIPK2, HIVEP2, HLA-A, HMGA2, HNRNPM, HRNR, HSD17B14, HSH2D, HSPA8, HTR1D, HTT, HYCC1, HYDIN, IGFN1, IGHMBP2, IKBKE, IL10, IL16, IL17RD, IL2RB, ILDR2, INSL3, INSRR, INTS1, IPO4, IQCE, IRS2, ISM2, ITGA4, ITIH1, ITIH6, IZUMO2, IZUMO3, JMJD7-PLA2G4B, JPH4, JUND, KALRN, KBTBD7, KCNA3, KCNC2, KCNQ3, KDM4D, KIDINS220, KIF26B, KIF7, KLHL34, KLHL40, KLRG2, KMT2A, KMT2D, KRAS, KRT12, KRTAP10-12, KRTAP5-9, LAMC3, LCE5A, LPIN1, LRIF1, LRP2, LRRC19, LRRC26, LRRIQ1, MAFB, MAGEE1, MAGEL2, MAGI2, MAP3K5, MAP4K1, MARK2, MASP1, MBNL3, MBTPS1, MCTS1, MED13L, MED27, METTL26, MIGA2, MISP3, MLH3, MMAA, MMP17, MPI, MRFAP1L1, MROH7, MTA3, MTIF3, MUC16, MUC2, MUC20, MUC3A, MUC4, MUC5B, MUC6, MXRA5, MXRA8, MYH14, MYOCD, NAA25, NAAA, NAGK, NALCN, NBAS, NCAM1, NCKAP5, NDST2, NDUFB2, NDUFS6, NEB, NECAB2, NECAB3, NEDD4L, NEIL1, NISCH, NLRP11, NLRP3, NLRP5, NLRP9, NMRK1, NOL6, NOX5, NPM3, NPNT, NR2E1, NRDE2, NRG1, NSD1, NT5DC3, NUB1, OBSCN, OCA2, OGDHL, OGFOD3, OLAH, OPA1, OR10A2, OR13H1, OR1S1, OR2A14, OR2F1, OR2T5, OR4A47, OR4A5, OR4C15, OR4Q3, OR51B5, OR5D16, OR5H15, OR6C2, OR6C76, OR8A1, OSBPL5, OTOG, OTOP3, PABPN1L, PALD1, PAN3, PAPOLG, PAPSS1, PAQR9, PARD3, PARD3B, PARN, PARP8, PARVA, PASD1, PAX2, PCARE, PCDHA3, PCDHB10, PCDHB9, PCDHGA11, PCDHGA2, PCDHGB4, PCDHGB7, PCM1, PDE4D, PDIA2, PDP1, PDS5B, PEG3, PGBD1, PGBD5, PGGHG, PHF21A, PHKA1, PHLPP1, PICALM, PIDD1, PIEZO1, PIEZO2, PIK3AP1, PIKFYVE, PKD1L1, PKN1, PLA2G4F, PLCXD2, PLEKHA5, PLEKHG4B, PLK4, PNMT, PNPLA1, PNPLA7, PODXL, POLE, POLG, PPAN-P2RY11, PPARA, PPIG, PPP1R11, PPP1R16B, PPP2R3A, PPP6R1, PPRC1, PRAMEF19, PRB2, PRB3, PRDM13, PRG4, PRICKLE2, PRR11, PRR18, PRUNE1, PRUNE2, PSMA4, PSMD12, PTCHD1, PTCRA, PTK6, PTPN23, PTPRN, PTTG2, QPRT, R3HCC1, RAD54B, RAF1, RAI2, RANGAP1, RBM12, RBM33, RBM4, RBMXL1, RC3H2, RELN, REV3L, RFC1, RFX6, RGS3, RHOG, RHPN2, RIMS2, RIN1, RINT1, ROGDI, RPS6KA2, RSPH10B, RSU1, RTCA, RTN4, RYR1, RYR2, S100A9, SACK1C, SACK1G, SALL3, SAMD1, SAXO2, SBNO2, SCAF1, SCARB2, SDK1, SDK2, SDR39U1, SEC16B, SEC23A, SECISBP2, SECTM1, SERPINA10, SFSWAP, SFXN3, SH2D3C, SHC4, SIGLEC1, SIM2, SLC10A2, SLC12A1, SLC12A6, SLC17A3, SLC22A5, SLC24A2, SLC25A42, SLC26A1, SLC26A2, SLC26A8, SLC38A12, SLC38A9, SLC5A12, SLC6A17, SLC7A14, SLCO2A1, SLCO4A1, SLCO6A1, SMPD4, SMTNL1, SOCS4, SOX13, SPATA31E1, SPATA31F1, SRGAP1, SRRM2, SSC5D, SSTR4, ST8SIA3, STARD9, STAT1, STK24, SUCO, SULT1C2, SURF1, SYNE1, SYT11, SYTL5, TACC2, TADA2A, TAFA4, TAX1BP1, TBC1D10A, TBK1, TBX18, TBXAS1, TCF7L1, TCF7L2, TCFL5, TCTN1, TENM4, TEP1, TEX19, TEX26, TGFBR2, TGFBR3, THAP5, THPO, TIMM44, TJAP1, TKTL2, TM4SF19, TMEM151A, TMEM179, TMEM39A, TNK2, TNRC18, TNS4, TONSL, TP53, TP63, TPCN1, TPH1, TRDN, TRIM11, TRPM1, TRPM6, TTBK1, TTC9, TUBA3D, TULP4, TXNDC16, UBASH3B, UBR4, UCK1, UGT1A1, ULK1, UNC119B, UNC93A, UNKL, UPK1A, USP11, USP34, USP44, VCX2, VIRMA, VPS18, VRK1, VWA1, WIPF3, WWC1, XKR6, XPOT, ZER1, ZFR2, ZFYVE26, ZIK1, ZKSCAN2, ZNF133, ZNF26, ZNF283, ZNF285, ZNF334, ZNF350, ZNF354A, ZNF416, ZNF425, ZNF440, ZNF469, ZNF471, ZNF511, ZNF573, ZNF580, ZNF594, ZNF599, ZNF610, ZNF627, ZNF704, ZNF735, ZNF780A, ZNF805, ZNF837, ZPBP, ZSCAN18, ZXDA
Column: 13073_2019_654_MOESM2_ESM.xlsx-HROC32_tsv-gene_name

Genes (730): AASS, ABCA12, ABCG8, ABHD17A, ACAN, ACBD3, ACHE, ACOT12, ACSM1, ACSM2A, ACTG2, ADAM15, ADAMTS16, ADAMTS4, ADAMTS5, ADAMTS7, ADAMTSL1, ADCY1, ADCY5, ADGRF3, ADGRG1, ADGRG4, ADPRHL1, AGAP3, AGBL1, AGBL5, AGK, AGR3, AGRN, AKAP11, ALG1L2, ALG5, ALPK3, ALPL, ALS2CL, AMPD3, ANAPC16, ANGPTL6, ANKRD11, ANKRD23, ANPEP, AP1S3, APC, APCDD1L, APOB, APRT, ARHGEF17, ARHGEF2, ARHGEF7, ASB14, ASCL4, ASXL2, ATAD2B, ATAD5, ATF6, ATF7, ATF7IP2, ATP12A, ATP2B4, ATP7A, ATR, ATXN1, ATXN1L, B3GAT1, BAIAP2, BBOX1, BEND5, BEST3, BLTP2, BMAL1, BNC2, BORA, BRAT1, BRCA1, BRCA2, BRPF3, BSN, C14orf180, C1orf167, C2CD3, C4B_2, C8orf34, CACNA2D4, CAD, CATSPERZ, CBFA2T3, CCDC146, CCDC22, CCDC27, CCHCR1, CCN4, CCNB3, CCNE1, CCNL2, CDC20B, CDH13, CDH19, CDH20, CDH22, CDH23, CDH4, CDHR2, CDK20, CEL, CELSR1, CELSR2, CELSR3, CENPQ, CETP, CFAP47, CHAT, CHD1, CHMP4B, CHST15, CIAO2A, CILP2, CLCN1, CLMN, CLPB, CLSTN3, CMKLR2, CNOT1, CNOT3, COL11A2, COL22A1, COL24A1, COL4A4, COL6A5, COL6A6, COL9A3, COPS3, CORO1A, CPAP, CPVL, CREBBP, CRISP1, CRYBG2, CSMD1, CSPG4, CSRNP1, CTBP2, CTBS, CTDP1, CUL7, CUL9, CUX2, CYP21A2, CYP3A5, DCAF6, DCHS1, DCLK1, DDC, DDX20, DDX25, DECR2, DEFB1, DENND11, DGAT2, DGKQ, DHX9, DIAPH2, DICER1, DIP2A, DLG5, DLGAP2, DMAC2, DMD, DMRT3, DMXL1, DMXL2, DNAAF1, DNAH2, DNAH3, DNAH5, DNAH7, DNHD1, DNMT3B, DOCK2, DPP7, DSC2, DSPP, DUSP2, ECEL1, EFCAB5, EFHB, EFHC1, EFNB3, EFTUD2, EHHADH, EIF4ENIF1, EIF4G3, ENAH, ENO4, EP300, EPAS1, EPHX1, ERMARD, ESCO2, ESPNL, ETV7, EVC2, EXOC4, EYA4, F8, FAM151A, FAM174A, FAM181B, FAM185A, FAM47A, FAM78A, FANCI, FAT1, FCGBP, FCMR, FEM1A, FER1L6, FGFR1, FLG2, FLYWCH1, FMN2, FMNL1, FMR1, FNDC3A, FOLR3, FOXF1, FOXM1, FPGT-TNNI3K, FRAS1, FSD2, FUT6, GABRE, GALNT17, GALNT5, GAREM2, GBA2, GBF1, GDF3, GGT6, GJB6, GNL1, GNPTG, GOLGA6L2, GOLGB1, GPATCH4, GPHN, GPR15LG, GPR35, GPR6, GPRIN2, GRIN2B, GRK5, GRM1, GUCY2D, H1-2, H2BC17, H3C8, HACL1, HAO2, HAS1, HCN1, HDAC9, HENMT1, HEPHL1, HFM1, HGH1, HIVEP2, HOXB3, HPS4, HSPG2, HTR3B, IARS2, IFT122, IGDCC4, IGF2R, IGSF10, IGSF5, IL17RC, IL1R2, IL23R, IL4, INO80D, INPP5F, INSC, INSYN1, IPO9, IPPK, IQGAP1, IRAK4, IRX2, IRX4, ISLR, ITIH4, ITPRID2, ITSN2, IVL, KANK1, KCNB2, KCNF1, KCNH8, KCNK18, KCNU1, KIAA1191, KIF13B, KIF16B, KIF21B, KIF2A, KIF4A, KIF9, KLHL11, KLHL34, KLHL36, KLHL4, KLK3, KLRF2, KRABD3, KRAS, KRT13, KRT2, KRT26, KRT34, KRT75, LAMA2, LAMA5, LAMC3, LARGE1, LARP6, LCE1C, LCOR, LDAH, LEKR1, LGALS1, LGI4, LGMN, LHPP, LIMS2, LINGO3, LIPJ, LMX1A, LRFN2, LRRC14, LRRC25, LRRC55, LSP1, LTAP1, LUZP1, LY75-CD302, LZTR1, LZTS2, MAGEB16, MAN1B1, MAP3K13, MAPKBP1, MARCKS, MB21D2, MBD6, MCEMP1, MCHR2, MDC1, MECP2, MEOX2, MFAP3, MFSD12, MGA, MGP, MICALL2, MIGA1, MINAR2, MME, MMP13, MMP28, MMP8, MORC4, MPG, MPI, MPO, MPZL2, MRE11, MROH6, MRPL39, MRPS9, MSH4, MSH5, MST1, MTCL2, MTMR8, MUC17, MUC3A, MUC5AC, MUC5B, MUTYH, MYH14, MYL6, MYLK3, MYO10, MYO15A, MYO18A, MYO9B, MYOM1, MYOM2, N4BP1, NACAD, NALF1, NALF2, NCAM1, NCOA3, NCOA6, NEB, NECAB1, NECAB2, NECAP2, NFKB2, NINL, NKX1-1, NKX2-6, NLRP14, NLRP7, NOXO1, NOXRED1, NPAP1, NPDC1, NR2E3, NRXN1, NSD2, NWD2, NXPH3, NYNRIN, OBSL1, OGG1, OR10A7, OR11H6, OR12D3, OR2C3, OR2T4, OR4K5, OR4L1, OR4N2, OR5H15, OR5P2, OR6X1, OR8G5, OR9Q1, OS9, OXCT1, P2RX1, PABPN1L, PACSIN1, PALB2, PAPLN, PCDHA1, PCDHB12, PCDHB8, PCDHGA4, PCDHGB6, PCDHGC4, PCK1, PDCD11, PDE3B, PDE4B, PDE4D, PDIA6, PDLIM5, PDZD2, PDZRN3, PERM1, PEX5, PEX6, PGA5, PGGT1B, PHF13, PHLPP1, PIEZO1, PIGY, PIGZ, PIKFYVE, PIP5K1C, PKD1, PKDREJ, PKHD1L1, PKN3, PLA2G15, PLAC1, PLAGL1, PLB1, PLBD1, PLCB1, PLD4, PLEKHH1, PLXND1, PMAIP1, PMF1-BGLAP, PMS1, PNP, PODXL, POLD1, POLR2C, POU2F1, PPEF2, PPP3CC, PRAMEF13, PRB1, PRB2, PRG4, PROM1, PSMB11, PUS7L, RAB25, RAB27A, RAB5B, RANBP2, RASA3, RASGEF1C, RASSF9, RBM10, RBM20, RBMXL3, RECQL, REEP6, RELA, RELN, RGPD4, RGS12, RHOBTB2, RIGI, RIPK4, RIPOR1, RNF20, RNF207, RNF213, RNF8, RNH1, RPL13A, RPL6, RPUSD1, RTL9, S100Z, S1PR3, SALL1, SAMD7, SASH1, SCAF1, SCAP, SCGB2A2, SCN10A, SCN2A, SCN7A, SCRIB, SCTR, SDC2, SEMA3B, SEMA3D, SEMA6D, SERPINA11, SERPIND1, SETD6, SEZ6, SF3B2, SFMBT2, SFTPA2, SH3BP4, SHANK3, SHISAL1, SHROOM3, SHROOM4, SHTN1, SI, SIGIRR, SIRPB1, SIX5, SLC12A1, SLC12A5, SLC22A25, SLC24A2, SLC24A3, SLC25A25, SLC25A5, SLC2A7, SLC34A3, SLC35E4, SLC44A2, SLC45A4, SLC4A5, SLC5A12, SLC6A1, SLC6A16, SLC8A2, SLC9A2, SLCO1B3, SMAD4, SMC2, SMG5, SMG7, SMTN, SNAPC1, SNW1, SOHLH2, SOX13, SOX5, SPAG17, SPATA31C2, SPTA1, SPTBN4, SRBD1, SREBF2, SRP54, SRSF8, ST6GALNAC5, STIMATE-MUSTN1, STK36, STRBP, STT3B, SUPT20HL2, SUPT6H, SVEP1, SVIL, SYBU, SYNE1, SYT13, TADA1, TAF1C, TAF2, TAF8, TAFA2, TARS1, TASOR, TAX1BP3, TBC1D10C, TBC1D25, TBC1D31, TCERG1, TCTN1, TEAD4, TENM2, TEP1, TEX44, TGFB1, TH, THADA, THOC2, TKT, TLN1, TLR2, TMC2, TMED10, TMEM131, TMEM132B, TMEM175, TMEM198, TMEM245, TMEM82, TMPRSS12, TMPRSS15, TMPRSS6, TMPRSS9, TNC, TNFSF4, TP53, TPX2, TRAPPC2, TRIM17, TRIM33, TRIM42, TRIM47, TRIM56, TRIM6-TRIM34, TRPC1, TRPC4AP, TSPAN15, TSPAN7, TTLL3, TTN, TTYH1, TUBA3D, TUBB8, TUT1, TXK, UBASH3A, UBN1, UGGT1, UNC93A, URB2, USH2A, USP26, USP36, USP45, USP53, VCAN, VCX, VPS13C, VPS13D, VWA5B2, VWA7, WDFY4, WDR24, WNK2, WNT4, WNT7B, WSB1, WWC3, XKR7, XPO4, XPO5, YIPF6, YLPM1, ZAN, ZC3H12C, ZC3H13, ZFHX2, ZFTRAF1, ZKSCAN1, ZMPSTE24, ZNF169, ZNF185, ZNF317, ZNF365, ZNF394, ZNF398, ZNF460, ZNF521, ZNF534, ZNF546, ZNF592, ZNF598, ZNF629, ZNF729, ZNF74, ZNF780A, ZNF780B, ZNF844, ZNFX1, ZZZ3
Column: 13073_2019_654_MOESM2_ESM.xlsx-HROC334_tsv-gene_name

Paper: PMC6599263 (part 6 of 14)
